Paper: PMC8215359
Gene lists read by software from the paper's tables and supplementary files (Rummagene). Names were converted to human gene symbols, whatever the organism studied; row order is not kept.

Column: Data_Sheet_1.docx-0-Proteins
Caption: After identification by mass spectrometry assays, a total of 21 BCAT1-interacting proteins were obtained (**Supplementary Table 1**)  Click here for additional data file
Genes (22): ACTN4, ALB, BCAT1, CCT2, EIF4A1, H1-4, HRNR, KRT16, LANCL1, MAT2A, METTL26, MYL12B, PAICS, PPIB, RPL11, RPL13, RPL29, RPL7, SPTBN1, TAGLN2, TKT, TUBB4B
